Paper: PMC8748196
Gene lists read by software from the paper's tables and supplementary files (Rummagene). Names were converted to human gene symbols, whatever the organism studied; row order is not kept.

Column: 41592_2021_1336_MOESM7_ESM.xlsx-Sheet1-Unnamed_1
Caption: Markers used to reannotate the immune cell tasks with harmonized labels
Genes (20): CD14, CD1C, CD4, CD8A, CST3, DNTT, ELANE, FCGR3A, GATA2, GZMB, MME, MS4A1, MS4A2, NKG7, PF4, PROM1, PRTN3, SDC1, TFRC, VPREB3

Column: 41592_2021_1336_MOESM7_ESM.xlsx-Sheet1-Unnamed_2
Caption: Markers used to reannotate the immune cell tasks with harmonized labels
Genes (12): CD160, CD34, CD8B, CPA3, CST3, CTSG, FLT3, GFI1, GYPA, GZMA, IL3RA, ITGA2B

Column: 41592_2021_1336_MOESM7_ESM.xlsx-Sheet1-Unnamed_3
Caption: Markers used to reannotate the immune cell tasks with harmonized labels
Genes (9): CD8A, CEBPE, FCER1A, GNLY, GP1BB, HBD, IRF8, PROCR, RAG2

Column: 41592_2021_1336_MOESM7_ESM.xlsx-Sheet1-Unnamed_4
Caption: Markers used to reannotate the immune cell tasks with harmonized labels
Genes (5): CD8B, CSF1R, HBA1, HOXB5, PPBP
